Paper: PMC8416908 (part 4 of 10)
Source: Rummagene, which extracts columns of genes from supplementary tables. Genes are given as human symbols even where the study used another organism, and not in the table's order.

Column: Table_1.xlsx-DEG_ATRX-Unnamed_131
Caption: study, we select the top 10, 20, 30, 50, 100, and 150 DERs (see **Supplementary Table 1**)  Click here for additional data file
Genes (79): PLEKHS1, SBK2, DYNLRB1, ZFP69, PCDHB7, ADAMTS6, RFK, A1CF, OR52W1, ARK2N, IRAK1BP1, OR10V1, CAPN12, NAT8, HCN2, TMEM132A, H3-4, TP53INP2, PSMC3IP, SLC15A3, HAPSTR1, ATP2A3, CD36, HNRNPA3, KRT222, PPP1R15B, SLC1A5, RPS6, SORD, G6PC1, GCNT1, KY, NAV1, SLC25A43, CCT6A, SLC25A16, SYTL3, REEP4, CCDC149, SLC16A14, RBM27, RAB6B, PPP2R5C, KIR2DS4, MAPK13, RGL1, TAS1R1, PLTP, COL24A1, ETDB, KRABD5, PRR32, HMBS, ZMYM1, TRPT1, DYNC1I1, FDPS, GALT, PRMT3, BTBD6, AZU1, CUL5, PIH1D2, TGFBR3L, TLL1, MAOB, OR2B11, PTPRA, LIN28B, MATR3, LRRC55, CLCN7, PLXND1, HS3ST3B1, BLOC1S6, CRYZL1, MT1A, CD300LF, HACD2

Column: Table_1.xlsx-DEG_ATRX-Unnamed_132
Caption: study, we select the top 10, 20, 30, 50, 100, and 150 DERs (see **Supplementary Table 1**)  Click here for additional data file
Genes (75): LINGO2, VAMP1, DNA2, HACD2, NLRC4, SLC25A16, PPP2R5C, CCDC54, MED1, KAZN, RAB25, TLL1, RFK, NSMCE2, KDM1A, GTF2B, DYNLRB1, CCDC30, CIB2, PRR32, SLC52A2, EFCAB8, PITX2, LRRC55, CLCN7, LCN1, MAOB, POU2F2, ADH5, KRT20, GRPEL1, TP53INP2, SLC25A43, COX8C, KCTD20, GGTLC2, C6orf89, SMYD1, PSMF1, OPN1SW, MSC, KANK1, HNRNPA3, SBK2, GPR34, PGGT1B, REM1, GCNT1, G6PC2, SMAD7, MLN, PTPRA, TRIB2, PRICKLE3, TAS1R1, GOLGA8R, ETDB, CX3CL1, TAL2, SAT2, GALT, ZMYM1, H3-4, EXTL3, CLDN9, DPP6, HAS2, SPACA4, PLXND1, PHACTR3, MELTF, ALG6, PLTP, GNA13, UBE2Q1

Column: Table_1.xlsx-DEG_ATRX-Unnamed_133
Caption: study, we select the top 10, 20, 30, 50, 100, and 150 DERs (see **Supplementary Table 1**)  Click here for additional data file
Genes (71): KAZN, MAOB, TAL2, KRTAP10-2, RMND1, COL24A1, OR10P1, TAS1R1, WDR73, TPD52L3, EFNA1, NDN, INTS4, HAS2, CYB5R2, LRRC55, ZMYM1, MATR3, CD36, PRICKLE3, DHX30, GGTLC2, GCG, PRR22, MRPL30, CHMP4B, NAT8, AIPL1, REM1, GCNT1, TMCC3, PIH1D2, OR52W1, PITX2, LLGL2, PALM2AKAP2, SMYD1, MSS51, SMAD7, TPST1, SNRPC, BATF3, MAP6, PKP1, COQ7, CACNB1, CLDN9, PCDHB7, SSNA1, NLRC4, TP53INP2, KRABD5, EIF3D, ABCC1, SPNS2, DPP6, HMBS, PSMF1, FBXO4, SLC16A14, CRYZL1, PLA2G4E, SLC25A43, PLXND1, SLC25A16, CCDC54, CTSZ, STX1A, CUL5, ARHGAP27, C6orf89

Column: Table_1.xlsx-DEG_ATRX-Unnamed_134
Caption: study, we select the top 10, 20, 30, 50, 100, and 150 DERs (see **Supplementary Table 1**)  Click here for additional data file
Genes (73): RAB6B, NMNAT1, C1orf74, PRKAB2, MLN, CLCN7, DYM, NAT8, INTS4, CD300LF, PPP1R42, KRABD5, RBM27, PCDHB7, CHFR, PRICKLE3, VAMP1, MED1, ZMYM1, SLC25A21, SLC36A2, APOBEC3G, OR10P1, MOG, CALML4, CIB2, TPD52L3, PLTP, MELTF, ADGRL4, GM2A, HNRNPA3, TGFBR3L, ZC2HC1A, PRAMEF17, SEMA4D, ALG6, HCN2, LRRC52, ANKIB1, G6PC2, CUL5, PPP1R15B, CMTR2, KRTAP10-2, TSNARE1, PTPRA, CCDC122, CCDC54, ZW10, SSNA1, SAT2, GCNT1, G6PC1, DYNLRB1, A1CF, SPNS2, REM1, H3-4, NAV1, SPACA4, ETDB, ARHGAP27, ZNF195, PRR32, GALK1, CCT6A, TAS1R1, GK5, SMPD1, ALK, CX3CL1, PITX2

Column: Table_1.xlsx-DEG_ATRX-Unnamed_135
Caption: study, we select the top 10, 20, 30, 50, 100, and 150 DERs (see **Supplementary Table 1**)  Click here for additional data file
Genes (72): TLL1, OR2B11, LRRC55, CLCN7, CD36, MOG, KAZN, TPD52L3, IRAK1BP1, GALT, AIPL1, TKTL1, UBE2Q1, LIPI, ARHGAP27, GNA13, CCDC54, PVR, CTSZ, TIGD4, OPN1SW, CPSF4, CHFR, FDPS, KDM8, HAPSTR1, ANKRD31, POU2F2, PRMT3, RPS6, SBK2, RMND1, PRICKLE3, HACD2, CYB5R2, NAA20, TRPT1, RAB6B, SYNDIG1L, MIX23, ZFP69, PITX2, NAT8, LLGL2, TMEM132A, UCHL1, HNRNPA3, PRR32, OR52W1, COL24A1, KRT20, MED1, NLRC4, REEP4, DPP6, RBM27, G6PC2, HS3ST3B1, MSS51, PLTP, HAS2, PCDHB7, H3-4, MAOB, CD300LF, REM1, GRPEL1, MGST2, HCN2, FAM194C, COX8C, CABLES2

Column: Table_1.xlsx-DEG_ATRX-Unnamed_136
Caption: study, we select the top 10, 20, 30, 50, 100, and 150 DERs (see **Supplementary Table 1**)  Click here for additional data file
Genes (74): CRYZL1, HAPSTR1, BEX1, DKK3, ADH5, IRAK1BP1, FOXL2NB, PLEKHS1, COL24A1, MED1, ZFP69, YIF1B, KISS1, SLC25A43, INO80D, PCDHB7, TGM4, GGTLC2, CHFR, ADGRL4, KIR2DS4, CX3CL1, ZC2HC1A, PGGT1B, SEMA4D, SPACA4, CTSZ, A1CF, STUB1, INTS4, FGD5, EIF3D, SAXO6, UBE2Q1, MLN, OR10P1, NMNAT1, TMEM132A, SLC22A4, TRIB2, ZNF697, MOG, WDR73, ST8SIA2, DOK3, PLXND1, LIN28B, PTPRA, AZU1, SLC15A3, TUT7, TNFRSF4, DNAJC27, FAM184B, GLB1L2, DNA2, GLIS2, DYNC1I1, CHCHD7, PIH1D2, NIF3L1, DNAI1, CALML4, MSS51, SAT2, SET, H3-4, SNRNP200, KRABD5, CEP55, IMPA2, TMED6, OR10V1, OR52W1

Column: Table_1.xlsx-DEG_ATRX-Unnamed_137
Caption: study, we select the top 10, 20, 30, 50, 100, and 150 DERs (see **Supplementary Table 1**)  Click here for additional data file
Genes (76): STUB1, GCG, UBE2D2, H3-4, OR2B11, GGTLC2, OPN1SW, TP53INP2, MAOB, DOK3, HACD2, PLXND1, ATP8B2, LRRC55, MSS51, MAP7D3, PGGT1B, CALML4, TMEM121, RFK, SET, RAB6B, IRF3, DYM, LLGL2, NAV1, PCDHB7, ZNF195, PTH, ZNF805, SMYD1, EFCAB8, UBE2Q1, SEMA4D, TKTL1, CBFA2T2, CUL5, DYNC1I1, ZFP69, NLGN3, ANKIB1, PLEKHS1, PRAMEF17, SLC15A3, CHFR, G6PC1, RBM27, INTS4, CEP70, IFNA13, PRICKLE3, TAS1R1, TOMM20L, HMBS, CABLES2, OR52W1, MED1, OR7A17, SPANXA2, RPS6, CLCN7, CCDC14, FOXF2, GOLGA8R, ACAT1, ARMC6, CD300LF, PLTP, PRR32, COL24A1, SCHIP1, CCDC183, LIN28B, ESS2, LGALS7B, PPP1R42

Column: Table_1.xlsx-DEG_ATRX-Unnamed_138
Caption: study, we select the top 10, 20, 30, 50, 100, and 150 DERs (see **Supplementary Table 1**)  Click here for additional data file
Genes (73): OR10V1, SEMA4D, LMAN2L, TKTL1, PRAMEF17, MED1, HAS2, OR10P1, CMTR2, PCDHB7, ETDB, CCDC54, GCG, TMEM121, PHF5A, TLL1, MAOB, ZFP69, FBXO39, SMPD1, TAS1R1, DMAP1, SDC2, HS3ST3B1, RAB6B, CHMP4B, PITX2, AZU1, CHRNG, VAMP1, SFRP4, NAT8, SMAD7, TAL2, RAB11A, CYB5R2, SBK2, RPS6, MT1A, GGTLC2, ACAT1, EXTL3, CHFR, HNRNPA3, MLN, PAQR7, CUL5, CBLL2, GOLGB1, ESS2, ZNF195, LIN28B, CD300LF, REM1, C6orf89, DYNC1I1, GOLGA8R, DPP6, CTSZ, TRPT1, ZNF248, COL24A1, KAZN, OR2B11, CACNB1, NAV1, SP140, MOG, AIPL1, RNF167, TRIB2, SMYD1, SLC25A24

Column: Table_1.xlsx-DEG_ATRX-Unnamed_139
Caption: study, we select the top 10, 20, 30, 50, 100, and 150 DERs (see **Supplementary Table 1**)  Click here for additional data file
Genes (69): PPP2R5C, DYM, ADGRL4, SPANXA2, MOG, OPN1SW, IRAK1BP1, SAXO6, RAB6B, PRR32, CYB5R2, REM1, YIF1B, PVR, KRTAP9-7, STUB1, SLC36A2, ATP8B2, SOWAHD, TP53INP2, LIN28B, GCNT1, CRYBB3, SLC15A3, KDM1A, SYTL3, RFK, PITX2, LIPI, FABP12, OR52W1, TRIB2, TLL1, SLC25A21, MT1A, GK5, GGTLC2, POU2F2, PLXND1, PEX5, PSTPIP1, CALML4, THAP10, ZNF248, WDR73, SMPD1, CCT6A, PLA2G4E, CUL5, CACNG2, NAT8, CHFR, INTS4, SLC25A43, SERTAD2, SPACA4, EXTL3, OR10P1, ETDB, DNAJC27, A1CF, H3-4, ZFP69, PLTP, ADH5, MED1, GALT, MYPOP, SEMA4D

Column: Table_1.xlsx-DEG_ATRX-Unnamed_140
Caption: study, we select the top 10, 20, 30, 50, 100, and 150 DERs (see **Supplementary Table 1**)  Click here for additional data file
Genes (75): LIPI, SETBP1, PCDHB7, LLGL2, TIGD4, SLC35F3, ZFP69, DEPP1, SPNS2, CHFR, A1CF, CSTPP1, PEX5, POU2F2, APOBEC3G, PITX2, TPD52L3, TMEM121, LRRC52, NAV1, GALT, DNER, CEP55, MT1A, SMYD1, OTUB1, DMAP1, CTSZ, PAQR7, TMEM132A, MELTF, TAS1R1, SSNA1, KIR2DS4, SYTL3, INTS4, KRT20, CCT6A, STUB1, RFK, CALML4, SPANXA2, SLC36A2, NLRC4, ANKIB1, BPNT1, PRAMEF17, TLL1, LIN28B, PRMT3, REM1, ADGRL3, ADH5, EDDM3A, SLC25A16, SBK2, DYM, RAB6B, UBE2D2, PCYT1A, ZNF697, OR7A17, SMAD7, LAMB4, LRRC55, CCDC149, HEBP1, G6PC1, CCDC14, HAS2, CYB5R2, CD300LF, TRPT1, PPP2R5C, KDM1A

Column: Table_1.xlsx-DEG_ATRX-Unnamed_141
Caption: study, we select the top 10, 20, 30, 50, 100, and 150 DERs (see **Supplementary Table 1**)  Click here for additional data file
Genes (73): LINGO2, ZFP69, HCN2, CEP55, SLC36A1, OR52W1, INTS4, GTF3C5, GALT, DYM, CIB2, DNA2, NAV1, MLN, CTSZ, LRRC55, PEX5, CABLES2, REM1, SMYD1, COL24A1, PRR32, CIT, PLXND1, DNAJC27, GRPEL1, RNF167, TKTL1, SLC25A21, MED1, KNSTRN, OR2B11, SYTL3, OTUB1, CCT6A, FABP12, UBE2D2, FOXF2, KAZN, PCDHB7, POU2F2, EFCAB8, LIN28B, BMPR1A, NLRC4, ACAT1, PRICKLE3, A1CF, SMPD1, MAP6, SDC2, CD300LF, GALK1, CPSF4, COX8C, H4C12, RBM27, NAT8, PPP1R42, SETBP1, CUL5, CBFA2T2, LGI2, SLC16A14, SLC27A2, CCDC149, SLC25A43, OR10V1, APOBEC3G, MATR3, DHX30, KRT20, AZU1

Column: Table_1.xlsx-DEG_ATRX-Unnamed_142
Caption: study, we select the top 10, 20, 30, 50, 100, and 150 DERs (see **Supplementary Table 1**)  Click here for additional data file
Genes (77): GOLGA8R, SPACA4, GEMIN5, RAB10, SSNA1, SLC27A2, RFK, ABCC1, STX1A, VAMP1, RBM27, CAB39, NSMCE2, PSMF1, PRR32, EDDM3A, MELTF, CLCN7, PRICKLE3, ALK, KISS1, MAP6, IRF3, TOMM20L, G6PC1, CMTR2, OR2B11, PGP, GABRB1, PLTP, A1CF, CTSZ, AIPL1, PCBP4, PTGR1, OR10V1, SLC16A14, SLC1A5, KRABD5, DMAP1, GCNT1, HCN2, LIN28B, KRT20, MATR3, ADGRL4, POU2F2, ARHGAP27, LIPI, CYB5R2, ISG15, ARMC6, COL24A1, ETDB, WDR73, LINGO2, PTH, ACAT1, TRIB2, PTPRA, APOBEC3G, IRAK1BP1, CD300LF, PCDHB7, H3-4, MLN, GCG, NAT8, TAS1R1, LLGL2, SNU13, CPXCR1, MED1, SAXO6, DLL3, CCDC183, REM1

Column: Table_1.xlsx-DEG_ATRX-Unnamed_143
Caption: study, we select the top 10, 20, 30, 50, 100, and 150 DERs (see **Supplementary Table 1**)  Click here for additional data file
Genes (66): HS3ST3B1, LIPI, TP53INP2, RGL1, ADGRL4, FBXO40, CPSF4, ABCC1, SMAD7, FABP12, CLCN7, KRT20, PSMF1, ACOX2, ANKIB1, PIH1D2, RBM27, PCBP4, KAZN, SLC36A2, CTSZ, LCLAT1, DOK3, CNNM3, CBFA2T2, MT1A, ANKRD31, SLC16A14, HACD2, HCN2, INTS4, MED1, LIN28B, LRRC55, TAS1R1, IRAK1BP1, SOWAHD, TPD52L3, NAT8, TRIB2, PRICKLE3, CRP, CCDC54, MATR3, SLC15A3, ACAT1, ZFP69, TRPT1, H3-4, RFK, TMEM114, PRR32, VAMP1, H4C12, ZNF195, LLGL2, UBE2Q1, SPACA4, ZNF132, RNF167, CCDC122, CD300LF, PLXND1, TKTL1, CX3CL1, OR2G2

Column: Table_1.xlsx-DEG_ATRX-Unnamed_144
Caption: study, we select the top 10, 20, 30, 50, 100, and 150 DERs (see **Supplementary Table 1**)  Click here for additional data file
Genes (72): DYNC1I1, ADH5, HACD2, DLL3, SLC36A2, ISG15, ZFP69, ACAT1, CUL5, H3-4, CRYBB3, CYB5R2, CACNB1, PRICKLE3, CNNM3, GCNT1, TLL1, WDR17, SPANXA2, MAPK13, LIPI, GLI2, NAV1, SEL1L2, MSC, SEMA4D, PITX2, HAS2, SLC25A21, MTUS1, LLGL2, MSS51, TMEM132A, COL24A1, RBM27, MED1, KAZN, GALK1, CD36, GRPEL1, PTPRA, OR10V1, OR2B11, SLC25A16, INTS4, KRT20, GALT, PGGT1B, SMYD1, CALML4, SLC25A43, AZU1, FAM194C, SMAD7, CCDC183, SFRP4, ESS2, LIN28B, PEX5, STUB1, OR52W1, TGFBR3L, IRAK1BP1, REEP4, C6orf89, SLC35F3, CPSF4, DHX30, SPACA4, BMPR1A, SLC15A3, TPD52L3

Column: Table_1.xlsx-DEG_ATRX-Unnamed_145
Caption: study, we select the top 10, 20, 30, 50, 100, and 150 DERs (see **Supplementary Table 1**)  Click here for additional data file
Genes (76): ZFP69, KRABD5, SLC36A1, MROH9, HAS2, TGFBR3L, C6orf118, LRRC52, MFAP1, CPEB1, A1CF, PGP, CTDSPL2, ABCC1, C6orf89, EIF1AD, KRT20, G6PC1, SBK2, SMPD1, CX3CL1, ST8SIA2, SMYD5, CUL5, CEP70, SEMA4D, MSS51, TGM4, GORASP2, UCKL1, SLC27A2, HINT2, CEP55, RAB6B, COL24A1, INTS4, ARHGAP27, FMO2, ADAMTSL2, CMTR2, RBM27, MATR3, SLC16A14, ALK, ZNF805, HCN2, PET100, KAZN, PEX5, SPANXA2, OR7A17, PCDHB7, H3-4, TPD52L3, PPP1R15B, MLN, LIN28B, SETBP1, FBXO40, LCN1, OTUB1, CCDC183, FABP12, TMEM212, GOLGA8R, GGTLC2, HYDIN, IRAK1BP1, ACAT1, CHFR, G6PC2, KDM1A, SSR3, ADAMTS6, WDR73, DNAJC27

Column: Table_1.xlsx-DEG_ATRX-Unnamed_146
Caption: study, we select the top 10, 20, 30, 50, 100, and 150 DERs (see **Supplementary Table 1**)  Click here for additional data file
Genes (76): CMTR2, CPEB1, G6PC2, SLC25A16, LLGL2, ALK, REEP4, IRAK1BP1, ECH1, RMND1, CCDC54, TKTL1, PTBP2, GALT, LGI2, MLN, SMYD5, CEP70, CACNB1, POU2F2, OR2B11, COL24A1, MSS51, PAQR7, KAZN, CPSF4, TRPT1, SLC1A5, LAMTOR1, PTPRA, REPIN1, LIN28B, SEL1L2, TMEM132A, ZC2HC1A, TAS1R1, PHACTR3, NAV1, PLEKHS1, DNA2, C6orf89, DHX30, STK31, PRKAB2, CYB5R2, GRPEL1, SLC22A4, INTS4, LRRC55, ADH5, PSMF1, AZU1, IRF3, RBM27, DNAJC27, HCN2, CPXCR1, LINGO2, COX8C, MT1A, DPP6, ADGRL4, CCDC116, RAB6B, LRRC52, SLC16A11, MAOB, WDR73, TAL2, ZW10, AICDA, SPACA4, CBFA2T2, AKNAD1, NPAS3, NLRC4

Column: Table_1.xlsx-DEG_ATRX-Unnamed_147
Caption: study, we select the top 10, 20, 30, 50, 100, and 150 DERs (see **Supplementary Table 1**)  Click here for additional data file
Genes (76): ARHGAP27, RMND1, GCG, FAM194C, FBXO39, OR10P1, GALT, GORASP2, CLK1, PACC1, RAB6B, LCN1, PSMF1, OR4L1, OR7A17, PLXND1, CX3CL1, RBM27, PRICKLE3, CRYM, PIH1D2, DTX3, PLTP, MSC, EXTL1, CYB5R2, CACNB1, CPSF4, LRRC52, WDR73, SAT2, TMEM132A, LINGO2, KRABD5, HS3ST3B1, MAP6, CEP55, SPANXA2, SLC25A43, ZNF132, TAL2, LIPI, MOG, CHFR, RAB11A, REM1, GGTLC2, EFNA1, CBFA2T2, TMEM115, SETBP1, CHMP4B, ISG15, DNAI1, AIPL1, DYM, OR10V1, IRAK1BP1, CMTR2, A1CF, PPP1R42, KISS1, CTSZ, MYPOP, LRRC55, HCN2, CCDC14, NLRC4, UBE2D2, PITX2, MATR3, FBXO4, MED1, TPD52L3, CD300LF, CABLES2

Column: Table_1.xlsx-DEG_ATRX-Unnamed_148
Caption: study, we select the top 10, 20, 30, 50, 100, and 150 DERs (see **Supplementary Table 1**)  Click here for additional data file
Genes (72): REEP4, AIPL1, UBE2D2, CCDC14, PRMT3, RAB6B, SLC36A2, HAPSTR1, MLN, MOG, A1CF, LIN28B, TP53INP2, DKK3, GEMIN5, PEX5, SLC35F3, TPD52L3, TRPT1, EIF3D, SYNDIG1L, GORASP2, CYB5R2, CRP, ATP8B2, POU2F2, PTPRA, CACNB1, TLL1, RBM27, CD300LF, TAL2, CABLES2, LINGO2, CRYZL1, ZFP69, SCHIP1, SLC16A14, CALML4, RPS6, SAXO6, REM1, AZU1, LRRC52, CPSF4, CBFA2T2, EFNA1, TMEM132A, AKNAD1, DYM, GLB1L2, FAM161B, ADGRL4, OR10V1, CCDC149, PKHD1, MAP6, DNA2, GGTLC2, PRICKLE3, PRR32, SMYD1, MT1A, PCDHB7, CHMP4B, SPNS2, NSMCE2, CTSZ, SLC12A2, GALT, GRPEL1, NMNAT1

Column: Table_1.xlsx-DEG_ATRX-Unnamed_149
Caption: study, we select the top 10, 20, 30, 50, 100, and 150 DERs (see **Supplementary Table 1**)  Click here for additional data file
Genes (72): DNA2, C6orf89, SLC25A24, MAP6, FGD5, ANKIB1, RMND1, SEMA4D, PRICKLE3, DNAAF9, ATP8B2, ZMYM1, CLDN9, OR10P1, CSTPP1, FABP12, OR52W1, PPP1R15B, CMTR2, STUB1, GLIS2, PSMF1, DKK3, NAT8, TRPT1, PEX5, PITX2, PRR32, DLL3, PLTP, ZNF805, NSMCE2, EIF3D, NAA35, MROH9, ARK2N, KAZN, DNAH5, CUL5, HYDIN, DNAJC27, ZFP69, GOLGA8R, MS4A2, RBM27, DEPP1, CEP55, STX1A, SLC25A43, ACAT1, IMPA2, CABLES2, FDPS, KIR2DS4, CPEB1, CHFR, GCNT1, CLCN7, GCG, TNRC6A, KRABD5, CACNB1, SPACA4, PTPRA, ADH5, PCDHB7, MOG, PGGT1B, LCN1, TLL1, MSS51, LINGO2

Column: Table_1.xlsx-DEG_ATRX-Unnamed_150
Caption: study, we select the top 10, 20, 30, 50, 100, and 150 DERs (see **Supplementary Table 1**)  Click here for additional data file
Genes (75): GRPEL1, C8orf76, PLA2G4E, HS3ST3B1, COL24A1, SPACA4, CCDC183, PALM2AKAP2, DTX3, VAMP1, RBM27, PLTP, LIPI, RAB6B, ABCC1, CLCN7, AZU1, CALML4, NAA35, LPL, YIF1B, PAQR7, CCL28, CPSF4, CPEB1, GCNT1, ZNF195, ZFP69, OR10V1, CCT6A, UBE2Q1, PEX5, TAL2, DNAJC27, OR52W1, PSMF1, KRABD5, ADH5, PATJ, CHFR, G6PC1, CMTR2, TKTL1, TRIB2, C6orf89, CCDC14, GCG, DPP6, PRR32, ORAI2, LLGL2, PGGT1B, SMAD7, RPS6, CCDC149, DYNLRB1, SLC36A2, H4C12, KRT20, CIB2, PTBP2, PRICKLE3, LRRC52, HMBS, SLC15A3, DYNC1I1, MAP6, CD300LF, PIH1D2, MAOB, AIPL1, KRTAP9-7, LRRC55, TAB2, PCDHB7

Column: Table_1.xlsx-DEG_CODEL-Unnamed_2
Caption: study, we select the top 10, 20, 30, 50, 100, and 150 DERs (see **Supplementary Table 1**)  Click here for additional data file
Genes (7): CRYZL1, TTYH3, SLC27A2, SH3RF1, SAXO6, UHMK1, TSSK2

Column: Table_1.xlsx-DEG_CODEL-Unnamed_3
Caption: study, we select the top 10, 20, 30, 50, 100, and 150 DERs (see **Supplementary Table 1**)  Click here for additional data file
Genes (13): SAXO6, UHMK1, CRYZL1, GSTO1, LRSAM1, TTYH3, OR4A16, MINDY3, TSSK2, DHRS7, HS3ST3B1, HTR3B, SLC27A2

Column: Table_1.xlsx-DEG_CODEL-Unnamed_4
Caption: study, we select the top 10, 20, 30, 50, 100, and 150 DERs (see **Supplementary Table 1**)  Click here for additional data file
Genes (16): TRIM56, OR4A16, DHRS7, HS3ST3B1, UHMK1, MINDY3, TTYH3, ABCC1, TSSK2, SLC43A1, TRMT6, SLC27A2, GSTO1, LRSAM1, SAXO6, CRYZL1

Column: Table_1.xlsx-DEG_CODEL-Unnamed_5
Caption: study, we select the top 10, 20, 30, 50, 100, and 150 DERs (see **Supplementary Table 1**)  Click here for additional data file
Genes (20): SLC27A2, SLC43A1, CRYZL1, MFSD6, DHRS7, MINDY3, COL24A1, HS3ST3B1, OR4A16, HTR3B, TTYH3, TRIM56, SAXO6, OR4K2, TSSK2, HYDIN, ADIRF, UHMK1, GSTO1, LRSAM1

Column: Table_1.xlsx-DEG_CODEL-Unnamed_6
Caption: study, we select the top 10, 20, 30, 50, 100, and 150 DERs (see **Supplementary Table 1**)  Click here for additional data file
Genes (21): SAXO6, LRSAM1, CRYZL1, SLC43A1, DHRS7, OR4A16, ABCC1, OR4K2, HS3ST3B1, TTYH3, SLC27A2, PA2G4, TSSK2, ADIRF, TRIM56, UHMK1, FAM194C, CYP3A43, GSTO1, MINDY3, MAGEB16

Column: Table_1.xlsx-DEG_CODEL-Unnamed_7
Caption: study, we select the top 10, 20, 30, 50, 100, and 150 DERs (see **Supplementary Table 1**)  Click here for additional data file
Genes (23): SLC27A2, OR4K2, LRSAM1, ADIRF, OR4A16, TTYH3, HTR3B, ITCH, CRYZL1, ZP1, SLC43A1, TSSK2, GSTO1, ABCC1, HS3ST3B1, SAXO6, DHRS7, UHMK1, TRIM56, HYDIN, COL24A1, MINDY3, CSNK1G3

Column: Table_1.xlsx-DEG_CODEL-Unnamed_8
Caption: study, we select the top 10, 20, 30, 50, 100, and 150 DERs (see **Supplementary Table 1**)  Click here for additional data file
Genes (26): ABCC1, DHRS7, TTYH3, MINDY3, CNIH1, COL24A1, HYDIN, CSNK1G3, CNNM2, OR4A16, CRYZL1, LRSAM1, ANKRD7, SAXO6, UHMK1, ADIRF, TSSK2, SLC43A1, ZC3H4, HTR3B, TRIM56, HS3ST3B1, GSTO1, MAGEB16, OR4K2, SLC27A2

Column: Table_1.xlsx-DEG_CODEL-Unnamed_9
Caption: study, we select the top 10, 20, 30, 50, 100, and 150 DERs (see **Supplementary Table 1**)  Click here for additional data file
Genes (26): DHRS7, ADIRF, TRIM56, MINDY3, LRSAM1, HS3ST3B1, CWC15, LRRC63, ABCC1, GSTO1, OR4K2, SLC43A1, CNNM2, SAXO6, APOL4, HTR3B, UHMK1, MAOB, TSSK2, MAGEB16, CRYZL1, FREM2, CSNK1G3, OR4A16, TTYH3, HYDIN

Column: Table_1.xlsx-DEG_CODEL-Unnamed_10
Caption: study, we select the top 10, 20, 30, 50, 100, and 150 DERs (see **Supplementary Table 1**)  Click here for additional data file
Genes (27): OR4A16, HYDIN, FLI1, TSSK2, PROS1, HTR3B, ABCC1, PA2G4, COL24A1, SAXO6, TTYH3, OR4K2, CWC15, LRSAM1, ADIRF, MFSD6, CYP3A43, GSTO1, CRYZL1, HS3ST3B1, DHRS7, CNNM2, MAGEB16, SLC43A1, FREM2, MINDY3, TRIM56

Column: Table_1.xlsx-DEG_CODEL-Unnamed_11
Caption: study, we select the top 10, 20, 30, 50, 100, and 150 DERs (see **Supplementary Table 1**)  Click here for additional data file
Genes (27): ADIRF, CNNM2, SLC43A1, OR4A16, DHRS7, SAXO6, MAGEB16, HS3ST3B1, COL24A1, LRSAM1, PRKCH, GSTO1, HYDIN, HTR3B, TSSK2, MINDY3, PROS1, OR4K2, CROT, ANKRD7, CWC15, PPRC1, MFSD6, CRYZL1, UHMK1, ABCC1, CSNK1G3

Column: Table_1.xlsx-DEG_CODEL-Unnamed_12
Caption: study, we select the top 10, 20, 30, 50, 100, and 150 DERs (see **Supplementary Table 1**)  Click here for additional data file
Genes (34): CNNM2, FAM194C, LRSAM1, SLC43A1, MAOB, TSSK2, LRRC63, CSNK1G3, FETUB, OR4A16, IGBP1, CRYZL1, HTR3B, ASB2, MAGEB16, ADIRF, TRIM56, ABCC1, APOL4, GSTO1, C20orf96, DHRS7, COL24A1, FREM2, PA2G4, CROT, OR4K2, KRTCAP2, CWC15, MINDY3, PRKCH, PPRC1, CYP3A43, HS3ST3B1

Column: Table_1.xlsx-DEG_CODEL-Unnamed_13
Caption: study, we select the top 10, 20, 30, 50, 100, and 150 DERs (see **Supplementary Table 1**)  Click here for additional data file
Genes (30): FAM194C, PA2G4, TSSK2, ABCC1, PPRC1, PRKCH, SAXO6, GSTO1, TRIM56, ANKRD7, CSNK1G3, MAGEB16, HTR3B, ADIRF, CNNM2, SLC27A2, DHRS7, CRYZL1, MINDY3, HYDIN, FREM2, OR4K2, PTGR1, TRMT6, LRRC63, LRSAM1, SLC43A1, HS3ST3B1, CYP3A43, OR4A16

Column: Table_1.xlsx-DEG_CODEL-Unnamed_14
Caption: study, we select the top 10, 20, 30, 50, 100, and 150 DERs (see **Supplementary Table 1**)  Click here for additional data file
Genes (29): OR4K2, ARK2N, HYDIN, PRKCH, PROS1, ADIRF, PA2G4, ANKRD7, CNNM2, LRSAM1, CSNK1G3, DHRS7, SLC43A1, CROT, HTR3B, TSSK2, CRYZL1, TRIM56, ABCC1, ITCH, GSTO1, MAGEB16, FLI1, SAXO6, COL24A1, MFSD6, MAOB, PPRC1, HS3ST3B1

Column: Table_1.xlsx-DEG_CODEL-Unnamed_15
Caption: study, we select the top 10, 20, 30, 50, 100, and 150 DERs (see **Supplementary Table 1**)  Click here for additional data file
Genes (27): CCDC60, PA2G4, TRIM56, HYDIN, CNNM2, OR4K2, LRSAM1, OR4A16, CWC15, HTR3B, ADIRF, TSSK2, CRYZL1, CSNK1G3, ITCH, HS3ST3B1, MINDY3, ABCC1, FREM2, COL24A1, SAXO6, FLI1, GSTO1, DHRS7, PPRC1, H4C12, SLC43A1

Column: Table_1.xlsx-DEG_CODEL-Unnamed_16
Caption: study, we select the top 10, 20, 30, 50, 100, and 150 DERs (see **Supplementary Table 1**)  Click here for additional data file
Genes (35): HYDIN, HTR3B, MFSD6, TSSK2, TRIM56, LRSAM1, FLI1, PPRC1, DHRS7, PA2G4, SAXO6, SAT2, ADIRF, PGAP4, CWC15, MELK, CNNM2, OR4K2, LRRC63, PROS1, HMG20B, FAM194C, ABCC1, OR4A16, SLC43A1, GSTO1, COL24A1, MAGEB16, CYP3A43, ITCH, NPAS2, CRYZL1, FETUB, CNIH1, MINDY3

Column: Table_1.xlsx-DEG_CODEL-Unnamed_17
Caption: study, we select the top 10, 20, 30, 50, 100, and 150 DERs (see **Supplementary Table 1**)  Click here for additional data file
Genes (30): HYDIN, C20orf96, PPRC1, LRSAM1, TTYH3, COL24A1, CWC15, CSNK1G3, PA2G4, CNNM2, TCF4, APOL4, TRMT6, CYP3A43, HTR3B, OR4K2, OR4A16, TSSK2, SLC43A1, SAXO6, LRRC63, ADIRF, GSTO1, DHRS7, MINDY3, FLI1, CRYZL1, HS3ST3B1, TRIM56, ABCC1

Column: Table_1.xlsx-DEG_CODEL-Unnamed_18
Caption: study, we select the top 10, 20, 30, 50, 100, and 150 DERs (see **Supplementary Table 1**)  Click here for additional data file
Genes (34): CRYZL1, MINDY3, ADIRF, KRTCAP2, PPRC1, GSTO1, ARK2N, FREM2, PRKCH, COL24A1, MAOB, LRSAM1, ITCH, PA2G4, SLC27A2, CNNM2, APOL4, CYP3A43, HTR3B, HS3ST3B1, SLC43A1, SAXO6, TRIM56, ABCC1, TSSK2, CROT, OR4K2, HYDIN, MELK, OR4A16, CSNK1G3, FAM194C, LRRC63, DHRS7

Column: Table_1.xlsx-DEG_CODEL-Unnamed_19
Caption: study, we select the top 10, 20, 30, 50, 100, and 150 DERs (see **Supplementary Table 1**)  Click here for additional data file
Genes (31): TRIM56, LRSAM1, ITCH, PGAP4, MFSD6, OR4K2, CROT, PRKCH, SAXO6, CRYZL1, CNNM2, ADIRF, APOL4, HS3ST3B1, CYP3A43, ABCC1, MINDY3, ANKRD7, DHRS7, COL24A1, SLC43A1, PPRC1, HTR3B, CSNK1G3, TSSK2, PA2G4, OR4A16, MAGEB16, KRTCAP2, MAOB, CWC15

Column: Table_1.xlsx-DEG_CODEL-Unnamed_20
Caption: study, we select the top 10, 20, 30, 50, 100, and 150 DERs (see **Supplementary Table 1**)  Click here for additional data file
Genes (34): CYP3A43, FETUB, HS3ST3B1, H4C12, PGAP4, LRSAM1, COL24A1, CROT, CNNM2, TSSK2, LRRC63, ABCC1, TTYH3, FLI1, DHRS7, OR4K2, PPRC1, HYDIN, OR4A16, CWC15, MINDY3, APOL4, SAXO6, CRYZL1, NPAS2, SLC43A1, MAGEB16, ITCH, GSTO1, ADIRF, HMG20B, PA2G4, TRIM56, PRKCH

Column: Table_1.xlsx-DEG_CODEL-Unnamed_21
Caption: study, we select the top 10, 20, 30, 50, 100, and 150 DERs (see **Supplementary Table 1**)  Click here for additional data file
Genes (37): PA2G4, OR4A16, SLC43A1, HYDIN, PPRC1, FREM2, CYP3A43, PGAP4, HTR3B, COL24A1, GSTO1, MAOB, TSSK2, OR4K2, LRRC63, APOL4, MINDY3, MFSD6, ABCC1, CWC15, LRSAM1, ANKRD7, ADIRF, CSNK1G3, CNNM2, CROT, FETUB, HS3ST3B1, FLI1, SAXO6, DHRS7, ZP1, MAGEB16, TRIM56, PRKCH, TRMT6, PROS1

Column: Table_1.xlsx-DEG_CODEL-Unnamed_22
Caption: study, we select the top 10, 20, 30, 50, 100, and 150 DERs (see **Supplementary Table 1**)  Click here for additional data file
Genes (36): OR4A16, CNIH1, COL24A1, TRIM56, LRSAM1, FREM2, MFSD6, PA2G4, SLC43A1, HS3ST3B1, MAOB, HYDIN, TSSK2, PTGR1, ARK2N, ITCH, CRYZL1, GSTO1, SAXO6, PPRC1, FETUB, FLI1, MINDY3, CSNK1G3, LRRC63, CNNM2, OR4K2, TRMT6, CROT, PROS1, HTR3B, APOL4, DHRS7, ADIRF, PITX1, ABCC1

Column: Table_1.xlsx-DEG_CODEL-Unnamed_23
Caption: study, we select the top 10, 20, 30, 50, 100, and 150 DERs (see **Supplementary Table 1**)  Click here for additional data file
Genes (34): TRIM56, OR4K2, ARK2N, TRMT6, PROS1, FLI1, HYDIN, DDX43, ANKRD7, CNNM2, PRKCH, SLC43A1, PPRC1, NPAS2, SAXO6, LRRC63, HS3ST3B1, CRYZL1, CYP3A43, MFSD6, COL24A1, OR4A16, APOL4, CSNK1G3, ITCH, TSSK2, ZP1, CROT, PA2G4, ADIRF, MAOB, CWC15, TRIM4, ABCC1

Column: Table_1.xlsx-DEG_CODEL-Unnamed_24
Caption: study, we select the top 10, 20, 30, 50, 100, and 150 DERs (see **Supplementary Table 1**)  Click here for additional data file
Genes (36): MAGEB16, TRMT6, OR4A16, CWC15, MINDY3, APOL4, BCL10, MTUS1, HMG20B, ANKRD7, DUSP26, FLI1, CSNK1G3, ZP1, TRIM56, CRYZL1, HTR3B, CNNM2, SLC43A1, ADIRF, OR4K2, HYDIN, CROT, PA2G4, COL24A1, ABCC1, ARK2N, HS3ST3B1, PROS1, ITCH, FREM2, TSSK2, CYP3A43, LRRC63, MAOB, PPRC1

Column: Table_1.xlsx-DEG_CODEL-Unnamed_25
Caption: study, we select the top 10, 20, 30, 50, 100, and 150 DERs (see **Supplementary Table 1**)  Click here for additional data file
Genes (34): HYDIN, C20orf96, MAOB, CNNM2, LRRC63, KRTCAP2, MINDY3, DHRS7, MAGEB16, ZP1, OR4K2, ABCC1, MELK, ADIRF, ITCH, TRIM56, CSNK1G3, PA2G4, CROT, ANKRD7, LRSAM1, APOL4, FETUB, TSSK2, SAXO6, CYP3A43, SACM1L, HTR3B, OR4A16, PPRC1, SLC43A1, COL24A1, FREM2, TSKS

Column: Table_1.xlsx-DEG_CODEL-Unnamed_26
Caption: study, we select the top 10, 20, 30, 50, 100, and 150 DERs (see **Supplementary Table 1**)  Click here for additional data file
Genes (35): FETUB, CSNK1G3, FAM194C, ARK2N, FLI1, PLEKHS1, ANKRD7, SLC43A1, CRYZL1, HTR3B, CWC15, DHRS7, ABCC1, ITCH, CROT, PA2G4, LRSAM1, COL24A1, CNNM2, PRKCH, TRMT6, PPRC1, DDX43, CYP3A43, HS3ST3B1, OR4A16, MAOB, TSSK2, TRIM56, PROS1, CERT1, HYDIN, OR4K2, ZP1, MAGEB16

Column: Table_1.xlsx-DEG_CODEL-Unnamed_27
Caption: study, we select the top 10, 20, 30, 50, 100, and 150 DERs (see **Supplementary Table 1**)  Click here for additional data file
Genes (37): HYDIN, COL24A1, PRKCH, CSNK1G3, FREM2, OR4A16, HS3ST3B1, ABCC1, TRMT6, MINDY3, CROT, HTR3B, SAT2, TRIM56, EVPLL, PGAP4, ANKRD7, CRYZL1, PPRC1, PLEKHS1, OR4K2, ARK2N, ADIRF, LRRC63, TSSK2, PA2G4, CNNM2, CWC15, MELK, LRSAM1, ITCH, APOL4, SAXO6, CYP3A43, KRTCAP2, MAOB, CCDC60

Column: Table_1.xlsx-DEG_CODEL-Unnamed_28
Caption: study, we select the top 10, 20, 30, 50, 100, and 150 DERs (see **Supplementary Table 1**)  Click here for additional data file
Genes (41): HMBS, TRIM56, RAB37, PA2G4, CRYZL1, ASB2, CEP70, HTR3B, ITCH, FREM2, DHRS7, CYP3A43, CROT, SAXO6, LRRC63, BCL10, ARK2N, PRKCH, TRMT6, CNNM2, TSSK2, ABCC1, OR4A16, ADIRF, CWC15, NPAS2, ZP1, PROS1, PLEKHS1, COL24A1, GSTO1, ANKRD7, PGAP4, HYDIN, EFR3B, CSNK1G3, OR4K2, MAOB, FLI1, KRTCAP2, PPRC1

Column: Table_1.xlsx-DEG_CODEL-Unnamed_29
Caption: study, we select the top 10, 20, 30, 50, 100, and 150 DERs (see **Supplementary Table 1**)  Click here for additional data file
Genes (44): HYDIN, HTR3B, BCL10, FAM194C, ANKRD7, CYP3A43, HMG20B, DNAAF9, DUSP26, SLC43A1, SACM1L, TRRAP, SAXO6, CSNK1G3, FLI1, PA2G4, PPRC1, COL24A1, PROS1, ITCH, OR4K2, PLEKHS1, ADIRF, PGAP4, LRSAM1, TRIM56, ZP1, KRTCAP2, FETUB, FREM2, C20orf96, MFSD6, SAT2, OR4A16, TSSK2, LRRC63, PLA2G12B, ABCC1, PRKCH, CROT, HS3ST3B1, NPAS2, MAOB, CWC15

Column: Table_1.xlsx-DEG_CODEL-Unnamed_30
Caption: study, we select the top 10, 20, 30, 50, 100, and 150 DERs (see **Supplementary Table 1**)  Click here for additional data file
Genes (39): LRRC63, KRTCAP2, APOL4, GSTO1, MAGEB16, TRIM56, DUSP26, ABCC1, FREM2, DACT2, CYP3A43, CNNM2, ITCH, SLC25A4, OR4A16, TRAM1L1, COL24A1, CROT, OPN1SW, PRKCH, MTUS1, DHRS7, PLEKHS1, ADIRF, DDX43, CSNK1G3, OR4K2, MAOB, ZP1, FAM194C, PPRC1, HYDIN, C20orf96, HTR3B, MFSD6, DEPP1, PA2G4, FLI1, HS3ST3B1

Column: Table_1.xlsx-DEG_CODEL-Unnamed_31
Caption: study, we select the top 10, 20, 30, 50, 100, and 150 DERs (see **Supplementary Table 1**)  Click here for additional data file
Genes (42): ITCH, UBE3B, LRSAM1, ZP1, ARK2N, PPRC1, SAT2, MAGEB16, TRIM56, CCDC60, ADIRF, APOL4, TRIM4, HTR3B, OR4K2, DHRS7, PA2G4, RAB37, PRKCH, C20orf96, HMG20B, FAM194C, MTUS1, CYP3A43, PLEKHS1, CNNM2, MINDY3, TRMT6, MAOB, CSNK1G3, OR4A16, ANKRD7, CWC15, HYDIN, FLI1, PROS1, CROT, MELK, PITX1, LRRC63, COL24A1, PGAP4
